Source: Rummagene, which extracts columns of genes from supplementary tables. Genes are given as human symbols even where the study used another organism, and not in the table's order.

Genes (549): ABCC3, ABHD11, ABL2, ABTB3, ACAT2, ACSL4, ADAM8, ADAM9, ADAMTS1, ADAT3, ADGRG1, ADGRG6, ADK, ADM, ADORA1, ADRB2, AGPAT5, AHNAK, AIM2, AJUBA, AKNA, AKR1C2, AKR1C3, AKTIP, ALDH3B2, ALS2CL, ANAPC13, ANKHD1, ANKRD1, ANKRD13A, ANKRD22, ANLN, ANO2, ANXA1, ANXA10, ANXA2, AOX1, AP1M2, APOBEC3F, ARAP3, ARHGAP19, ARHGEF10, ARHGEF19, ARHGEF28, ARHGEF3, ARL4A, ASAP1, ASNS, ASPH, ATG12, ATL3, ATP13A3, ATP6V1D, ATP8B1, AUNIP, AZIN1, B4GALT4, BCL11B, BHLHE41, BMF, BMP2K, BOLA3, BRI3, BTBD3, BTN3A2, C1orf56, C4BPB, CA11, CA12, CA2, CAP2, CARS1, CASZ1, CAV1, CAVIN2, CCDC136, CCDC80, CCN1, CCN2, CCNA2, CCNG1, CCPG1, CCSER2, CD40, CDH2, CDK2, CDR2, CEBPG, CEMIP2, CENPI, CENPN, CEP152, CFAP300, CFL2, CHPF, CHTF18, CKAP2, CKAP2L, CKS2, CLCN6, CLDN11, CLIC5, CLTB, CMBL, CNOT6, COL4A1, COL4A2, COL4A4, COL4A6, COL7A1, CORO1C, COXFA4L3, CPA4, CREB3L2, CRIM1, CRY1, CRYAB, CRYZL1, CST6, CTDSPL2, CTIF, CTNNAL1, CTSF, CTSL, CXCL8, CXXC5, CYB5R4, CYP27B1, CYP2J2, CYTH3, DAB2, DAW1, DCP2, DCPS, DDAH1, DDR1, DEFB103B, DENND3, DEPDC1, DEPTOR, DHCR7, DIAPH3, DMKN, DNAAF3, DSG2, DST, DUSP1, DUSP14, DUSP6, E2F7, ECM1, EDNRA, EFEMP1, EGFR, EIF4EBP2, EIF5A2, ELL2, ENC1, EPAS1, EPB41L2, EPG5, EPHA1, EPHA2, ERBIN, ERO1A, ETS1, EVA1A, EXOC7, F3, FAM117B, FAM20C, FAM89B, FEZ2, FGD6, FHIP2A, FHL1, FHL2, FIGNL1, FJX1, FKBP11, FLII, FNBP1, FOXQ1, FRMD6, FSTL1, FSTL3, FUCA1, GAB2, GABPB2, GADD45A, GADD45B, GALNS, GALNT12, GALNT5, GBP2, GFOD1, GFPT1, GIT2, GJA5, GMFB, GNG12, GPR176, GPRC5A, GPRC5C, GPT2, GSK3B, GXYLT1, GYG1, HABP4, HACD1, HEG1, HERC3, HES4, HEY1, HLA-F, HPCAL1, HPRT1, HPS3, HRK, HSD17B8, HSF2BP, HSPB8, IDO1, IFI30, IFNLR1, IGF2BP2, IGFBP3, IL10RB, IL1RAP, IL27RA, IL4I1, INHBB, INPP4B, INSIG1, IRAK2, IRF2BPL, IRS2, IRX3, ISG15, ISG20, ITGA10, ITGA5, ITGB2, ITGB5, ITPKA, ITSN1, JADE1, JPH1, KATNAL1, KIF13B, KIF23, KISS1, KLK6, KMT5B, KNSTRN, KRT34, KRT8, KRTAP2-1, LAMB3, LARP1B, LATS2, LBR, LETM2, LGALS3BP, LGALSL, LHX6, LIMA1, LMO4, LOX, LPP, LRP8, LRRC56, LYST, MALL, MANBA, MAP2, MAP3K20, MAPK13, MAPKAP1, MARCKSL1, MASTL, MB21D2, MBNL2, MBP, MDK, MELK, MFAP2, MFAP5, MGLL, MGST2, MIMS2, MMP1, MMP10, MN1, MOB3C, MSLN, MSRB3, MTHFD2, MTURN, MXRA5, MYH9, MYO1C, MYPN, NABP1, NBPF15, NCEH1, NDRG4, NEDD4L, NEDD9, NEK7, NF2, NFE2, NFIB, NGF, NIBAN1, NIPAL3, NMT2, NPEPL1, NR1H3, NREP, NRG1, NTAQ1, NUAK2, OAF, OCEL1, OGFRL1, OLR1, OR6B1, OSMR, OSTM1, OXTR, P3H1, PAK1IP1, PALM2AKAP2, PALS1, PAPSS2, PAWR, PCNX4, PDLIM1, PDLIM5, PEA15, PHACTR2, PHLDA1, PICALM, PIGA, PIP4P2, PKN2, PKP1, PKP2, PKP4, PLAC8, PLAUR, PLOD2, PLTP, POLQ, PPP1R13L, PPP2R5C, PRDX2, PRKAG2, PRKCE, PROSER2, PRR11, PSAT1, PSD4, PSG3, PSG4, PSG5, PSG6, PSG9, PTGER2, PTHLH, PTK2, PTPRF, PTTG1, PTTG1IP, PVR, RAB30, RAB31, RAB32, RAB7B, RAB8B, RABGEF1, RACGAP1, RAD21, RAD51AP1, RAI14, RALGAPB, RAP1GAP, RAP1GDS1, RAP2B, RASAL2, RASSF7, RBMS2, RBMS3, RBP1, RCOR2, RFLNB, RGCC, RHOBTB1, RIOK3, RIPOR1, RMND5A, RND3, RNF11, RNF38, ROR1, RUSC2, S100A4, S100A8, S100A9, S100PBP, SAMD4A, SCHIP1, SCML2, SEC22C, SEH1L, SEMA4B, SERPINB7, SERPINE1, SEZ6L2, SGK1, SGO1, SGTB, SH3RF2, SHISAL1, SHMT2, SHROOM2, SHROOM3, SIPA1, SIPA1L2, SKP2, SLC15A4, SLC16A2, SLC22A15, SLC25A43, SLC26A6, SLC2A12, SLC2A3, SLC30A7, SLC39A10, SLC3A2, SLC4A11, SLC4A7, SLC67A1, SLC71A2, SLC7A1, SLC7A5, SLCO1B3, SMS, SNAPC1, SNX24, SNX8, SOCS1, SOX4, SPAG9, SPOCD1, SPRR3, SPRY4, SQLE, SSR3, ST7, STARD13, STEAP1, STEAP3, STK17B, STK3, STK4, STRA6, STX11, STXBP6, SUN3, SVBP, SYDE1, SYT14, TAB3, TAGLN, TCEAL3, TCN1, TCP11L1, TEAD2, TENT5B, TGFB2, TH, THBD, THBS1, THSD4, TIMP2, TIMP4, TINAGL1, TK1, TLR6, TMEM132A, TMOD3, TNC, TNFAIP1, TNFRSF21, TNFRSF25, TNFSF10, TNPO1, TOMM34, TOP1MT, TPM1, TRAM1, TRAPPC1, TRIB1, TRIB2, TRIM2, TRIM6-TRIM34, TRIM9, TRIO, TRIP10, TRIP13, TRO, TSC22D1, TSPAN4, TTK, TUBB6, TUFT1, TVP23B, TXNRD1, TXNRD2, U2SURP, UAP1, UBL3, UCK2, UCN2, UGCG, UPB1, VASH1, VASN, VAV3, VEGFA, VGLL1, VGLL3, VLDLR, VSTM1, WBP4, WDR44, WFDC3, WWC1, YAP1, YOD1, YWHAZ, ZBED2, ZBTB41, ZNF106, ZNF365, ZNF530, ZNF655
Column: oncotarget-05-2608-s002.xls-suptable3_ClassComp-SiOTvsSiYAP-Unnamed_8
Caption: genomic copy-number databases were interrogated for the copy number status of loci encompassing YAP1 (**Supplemental Table 1**)

Paper: PMC4058031
